Paper: PMC8162694
Gene lists read by software from the paper's tables and supplementary files (Rummagene). Names were converted to human gene symbols, whatever the organism studied; row order is not kept.

Column: ppat.1009589.s008.docx-0-Gene_of_interest
Caption: dividing that by C(t)RSV N- unenriched—C(t) RSV N-IP. Primers for qPCR are detailed in **S3 Table**  Primers used for RT-qPCR.(DOCX)  Click here for additional data file
Genes (8): TGFBI, IL6ST, ITGA2, ITGAV, DYNC1H1, CXCL5, CANX, CD44
